Paper: PMC10063950
Gene lists read by software from the paper's tables and supplementary files (Rummagene). Names were converted to human gene symbols, whatever the organism studied; row order is not kept.

Column: 12885_2023_10625_MOESM2_ESM.xlsx-Figure_1G-The_data_of_differentially_expressed_genes_DEGs_according_to_the_median_ASPHD1_level_for_Figure_1G
Caption: Supplementary Material 2
Genes (65): ITGA10 DCSTAMP SV2B KCNMB2 MSTN OLFM3 PTPRN GRM7 GALNT5 TMEM151A VCX3B SEC14L4 CRHR1 KLHDC8A LIN28B TBX22 GPR17 NTRK1 IL1B LIF PCSK1 ACTL6B FBXL16 DMBT1 KRT79 KCNK3 IL36B SERPIND1 CALB2 FNDC5 UNC13A IL1A ASPHD1 CLDN3 SNCAIP PTCHD1 MYRFL HTR6 SULT1C4 FAM131B DNASE2B SEZ6L2 SLC30A10 KRTAP13-2 ATP2B3 KLK1 BTBD16 NYX NKAIN3 MYOZ2 TRPM8 TNMD TCN1 PDE11A SFTPC SOSTDC1 CRB1 MYBPC1 LCN2 OR9G1 DACH2 COL25A1 AQP4 CHGB TRIM71
